Paper: PMC10141202
Source: Rummagene, which extracts columns of genes from supplementary tables. Genes are given as human symbols even where the study used another organism, and not in the table's order.

Column: pharmaceutics-15-01271.nxml--Formulation
Caption: As shown in Table 3 and **Table 4**  Mean size, PDI, zeta potential, EE%, and IRH loading% of NPs after yield enhancement. * indicates significance, while the arrow indicates either an increase (↑) or decrease (↓) compared to the data in Table 3F1F2F3F4F5F6F7F8F9F10F11F12F13F14F15
Genes (10): ATP5PF F10 F11 F12 F2 F3 F5 F7 F8 F9
